Paper: PMC6939502
Gene lists read by software from the paper's tables and supplementary files (Rummagene). Names were converted to human gene symbols, whatever the organism studied; row order is not kept.

Column: HEP4-4-77.nxml--Pathway_Gene
Caption: fat loading, the steatosis model only showed six genes with significantly altered expression (Table **1**)  Gene‐Expression Profiles Are Altered More Significantly in the In Vitro NASH Model Than Under Steatosis ConditionsFold ChangeInsulin SignalingIGF1IGFBP1mTORPKLRSOCS3Glucose MetabolismG6PCG6PDHGCKPDK4Cholesterol MetabolismABCA1CD36CYP2E1CYP7A1PPARGLipid MetabolismFABP3FABP5FASNGKLPLSCDInflammationCEBPBIFN‐γIL‐10IL‐1BIL‐6TNF
Genes (21): ABCA1, FABP5, CEBPB, CYP2E1, PDK4, TNF, CYP7A1, IGFBP1, FASN, G6PC1, H6PD, GK, PKLR, IGF1, CD36, PPARG, GCK, LPL, SCD, FABP3, SOCS3
